Gene lists read by software from the paper's tables and supplementary files (Rummagene). Names were converted to human gene symbols, whatever the organism studied; row order is not kept.

Genes (165): ACOX1, ACP5, ACTG2, ADH1A, ALDH1B1, ALOX5, ANO1, AOC3, APP, ARG1, ARPC1A, ATP6V0D1, C3, C4BPA, C8B, CA2, CASP8, CD68, CDH26, CFB, CFI, CHL1, CKB, CLC, CLCA4, CMA1, COPS8, CPA3, CRNN, CSRP2, CST6, CSTA, CTSC, CYBA, CYBB, DBP, DCN, DHX37, DKC1, DMD, DSC2, DSG1, DUOX1, ELANE, EML1, ENDOU, ENO1, EPB41L2, EPB41L3, EPPK1, EPX, EVPL, EXOC1, F13A1, FBN1, FCGR1A, FGA, FHL1, FKBP5, FLG, FN1, GAPDH, GCNT3, GINS3, GLDC, GPX4, GRPEL2, ICAM1, IL1RN, ILK, IMP4, IRAK4, IVL, KRT77, LAS1L, LSP1, LTA4H, LUM, MAOB, MBNL1, MCAM, MCMBP, MMP2, MPO, MYH9, MYLK, MZB1, NASP, NCF2, NEFL, NEFM, NFYC, NID2, NOB1, NOD2, NOL6, NOP58, NVL, OAT, P4HA1, PADI1, PALLD, PCSK1, PCSK2, PDLIM3, PGM5, PHLDB2, PKN1, PNKP, POSTN, PPAN, PPL, PPP1R12A, PRG2, PRG3, PRKDC, PTGFRN, PTMS, PTPRC, PWP2, RAC2, RBBP7, RBM28, RHCG, RNASE2, RNASE3, RRAGD, RRM2, SAMHD1, SCEL, SCFD1, SIN3A, SLC5A5, SNTB2, SOD2, SOX2, SPRR3, STING1, SUSD2, SYNPO2, TAPBP, THBS1, THY1, TKT, TLN1, TMPRSS11B, TNC, TNFAIP6, TNS1, TPD52, TPD52L1, TRIM21, TRIM24, TRPV2, TSG101, TXNIP, USH2A, UTP4, VASP, VIM, VTN, VWA1, VWF, WDR12, ZYX
Column: 44321_2025_194_MOESM3_ESM.xlsx-Dataset_EV1D-Dataset_EV1D_Gene_Protein_names

Genes (589): A2ML1, ABCB10, ABCD1, ABLIM1, ABLIM3, ACOT9, ACP2, ACP3, ACSF3, ACSL4, ACSS3, ACTR1B, ACYP1, ACYP2, ADH1B, ADISSP, AFAP1L2, AFF4, AHNAK2, AIF1L, AKR1B10, AKR1C2, ALDH3A1, ALOX12, ALOX15, ALOX5, ANO1, ANO6, ANXA6, APOBEC3D, APOBR, APOL2, ARHGAP27, ARHGAP4, ARHGDIB, ARHGEF10L, ARHGEF7, ARPC1B, ASPN, ATP2A3, ATP8B1, AUH, B2M, B3GNT3, BASP1, BCCIP, BCL2L15, BGN, BICDL2, BID, BLOC1S4, BPI, BSG, BYSL, C1orf174, C6orf132, C8orf33, CA2, CAB39L, CALD1, CALML3, CAPN5, CASTOR1, CAV1, CAVIN1, CAVIN3, CCDC51, CCNDBP1, CD2BP2, CD44, CD58, CD63, CD74, CDC42EP4, CDC50B, CDH26, CDH3, CDK1, CDK2, CDK7, CEACAM7, CELF2, CGNL1, CIAO2A, CIMAP2, CLC, CLDND1, CLIC3, CLPB, COL12A1, COL14A1, COL1A1, COL1A2, COL3A1, COL4A1, COL4A2, COL5A1, COL5A2, COL6A1, COL6A2, COL6A3, COPS7B, CORO1A, COTL1, COXFA4L2, CPVL, CREB1, CRNN, CROCC, CRYAB, CRYBG1, CRYBG2, CST6, CSTA, CSTB, CSTF2T, CTDSP1, CTNNBIP1, CTR9, CTSC, CTSD, CTSG, CTSZ, CWC22, CWH43, CYBA, CYBB, CYBC1, CYBRD1, CYP2C18, CYP4F22, CYP7B1, CYSRT1, DCN, DCP1A, DCPS, DDB2, DDX18, DDX47, DIMT1, DNASE2, DNMBP, DNMT1, DOP1B, DPF2, DPT, DPYD, DPYSL2, DSC2, ECM1, EFHD2, EHD2, EHD3, ELF1, ELOA, EMG1, EMILIN1, ENDOU, EP300, EPB41L2, EPB41L3, EPPK1, EPS8L1, EPS8L2, EPX, ERO1A, ETV6, EVL, EVPL, EXOSC10, EXOSC2, EXOSC6, F13A1, FABP5, FAM3D, FBLIM1, FBLN1, FBLN2, FBLN5, FBN1, FBP1, FCGBP, FCGRT, FEN1, FERMT3, FGL2, FHL1, FHL3, FKBP11, FLNA, FMNL1, FMOD, FN1, FOXK1, FTL, FTSJ3, FUT6, GABPA, GALNT4, GAPDHS, GDPD3, GEMIN4, GGH, GIMAP4, GINS3, GLA, GLB1, GLDC, GLIPR2, GLRX, GNG10, GNG2, GNS, GPATCH8, GPX2, GPX4, GRPEL2, GRSF1, GSTA4, GSTM3, GUSB, H1-3, HCK, HCLS1, HDAC1, HDHD3, HEXB, HK2, HLA-B, HLA-DPA1, HLA-DQB1, HLA-DRA, HMCES, HMGB3, HOPX, HPF1, HSD17B11, HSDL2, HSPA2, HSPG2, HVCN1, ICAM1, ICAM3, ICOSLG, IFI16, IFI30, IFI35, IKBKG, IL16, IL18, IL1RN, IL36A, IL36RN, ILKAP, IMPA2, INPP5D, INTS5, IRF2BP2, IRF6, ISYNA1, ITGAM, ITGB2, ITIH1, ITIH2, ITIH3, ITPK1, ITPR2, IVL, JAGN1, KCTD12, KDM2A, KIF1B, KLF3, KLK12, KLK13, KPNA2, KRT13, KRT3, KRT4, KRT73, KRT77, KRT78, LAMA5, LAMB2, LASP1, LCP1, LGALS1, LGALS8, LPCAT4, LPXN, LRRC1, LRRC8A, LSP1, LTA4H, LTBP4, LTF, LTV1, LUM, LUZP1, LYAR, LYPD3, LYSMD2, MAP2K6, MAP3K5, MAP7D1, MAPK3, MARCKSL1, MATN1, MAX, MCM2, MCM3, MCM4, MCM5, MCM7, MCMBP, ME1, MED1, METTL16, MFAP1, MFAP4, MGLL, MINDY1, MIX23, MKI67, MMP14, MNDA, MORC3, MRPL14, MRPL35, MRPS11, MRTFB, MSH2, MSN, MUC21, MYADM, MYO1F, MYO1G, MYO9B, MYOF, MZB1, NAGK, NAMPT, NASP, NCAPH, NCBP3, NCCRP1, NCF1, NCF2, NCKAP1L, NCOR1, NDRG1, NDUFB6, NDUFB7, NDUFS6, NDUFV3, NFKB2, NID1, NIFK, NLRP2, NMI, NMNAT1, NOL11, NOSIP, NPEPPS, NRF1, NRP2, NUCB1, NUCB2, NUDCD1, NUP210, NUP50, NXF1, OCIAD2, OGN, OLFML1, OTULINL, PADI1, PADI2, PAK1, PAPSS2, PBRM1, PDLIM2, PDLIM3, PDZK1IP1, PECAM1, PHAX, PHGDH, PIH1D1, PKP2, PKP3, PLCG2, PLD3, PLEKHO2, PNKP, POFUT1, POLR2L, POP1, POSTN, PPL, PPP1R18, PPP1R8, PPP1R9B, PPP2R1B, PPP4R3A, PPT2, PRG2, PRG3, PROCR, PRPF31, PRPF38B, PRPS2, PRRC2A, PRSS8, PSIP1, PSMB8, PSMB9, PTGES, PTGR3, PTK6, PTK7, PTMA, PTMS, PTPN6, PTPRC, PTPRE, PUS7, PXN, QSOX1, RAB10, RAB22A, RAB8B, RAC2, RANBP9, RASAL1, RAVER1, RBBP7, RBM27, RBM42, RBM7, RIGI, RMND1, RNASE2, RNASE3, RNASET2, RNF213, RPS19BP1, RRAD, RRAS, RREB1, RRM2, RRP1, RSRC2, RTN1, S100A14, S100A16, S100A4, S100A8, S100A9, SAMHD1, SASH1, SBNO1, SBSN, SCAF11, SCAF4, SCAF8, SCAMP4, SCCPDH, SCEL, SCPEP1, SDF4, SDHC, SDHD, SEC11C, SELENOT, SENP3, SEPTIN5, SEPTIN6, SEPTIN9, SERPINB1, SERPINB4, SFSWAP, SFXN2, SH3KBP1, SH3PXD2A, SH3PXD2B, SH3RF2, SIN3A, SLC12A2, SLC16A1, SLC1A5, SLC2A3, SLC9A3, SLFN5, SLURP2, SMARCA2, SMS, SOX2, SP100, SPAG7, SPEN, SPINK5, SPRR1A, SPRR2A, SPRR3, SRRM3, SRXN1, SSNA1, STAB1, STAG1, STAG2, STK10, STMN1, STOM, SULT2B1, SYNPO, SYVN1, TACO1, TAGLN, TANK, TAPBP, TBC1D4, TBCK, TBXAS1, TCIRG1, TERF2, TEX10, TFB1M, TGFBI, TGM1, TGM2, TGM3, THY1, TINAGL1, TLN1, TLN2, TMEM160, TMEM87B, TMPO, TMPRSS11E, TMUB1, TNC, TNFAIP6, TOM1, TOP2A, TOR1B, TP53I3, TP63, TRIM22, TRIM47, TRIR, TRMT112, TRNT1, TSLIG3B, TTC22, TUBA1A, TUBB1, TUBB2A, TXN2, TXNDC5, UBE2O, UBL3, UBR7, UNC13B, UPP1, USP39, USP54, UTP14A, VANGL1, VASP, VIM, VIPAS39, VPS13C, VRK1, VSIG10L, VSIR, VWF, WAS, WASHC3, WDR3, WDR5, WDR55, WIPF1, WTAP, ZC2HC1A, ZC3H4, ZC3HAV1L, ZNF185, ZNF512, ZYX
Column: 44321_2025_194_MOESM4_ESM.xlsx-Dataset_EV2A-Unnamed_2

Genes (37): ACTG2, ALOX12, ALOX15, ANO1, ARG1, CA2, CDH26, CFB, CFI, CHL1, CLC, CMA1, COL1A2, CPA3, CTSC, DSG1, EML1, ENDOU, EPB41L3, EPPK1, EPX, FKBP5, FLG, GAPDH, GCNT3, GLDC, GRPEL2, KRT23, MUC4, NEFL, NEFM, PHLDB2, POSTN, PTGFRN, SUSD2, SYNPO2, TNFAIP6
Column: 44321_2025_194_MOESM4_ESM.xlsx-Dataset_EV2C-Unnamed_2

Genes (227): A2ML1, ABLIM1, ACOT7, ACTN1, ADAR, ADD1, AHNAK2, AIP, AK4, AKR1B10, AKR1C2, ALDH18A1, ALDH3A1, ALOX15, ANXA6, AP2B1, APOL2, ARHGDIB, ARHGEF5, ARPC1B, ASPN, B2M, BSG, C6orf132, CA2, CALML3, CASP1, CCAR2, CD44, CD9, CDH3, CDK1, CHD4, CKAP4, CLC, CLIC3, CMAS, CNN2, CORO1A, COTL1, CRNN, CRYAB, CSK, CSTA, CSTB, CTSC, CTSD, CTSG, CYSRT1, DDX5, DNAJA1, DPYD, DPYSL2, DSC2, DSP, DUOXA1, ECM1, EFHD2, EHD2, EHD3, EML4, ENDOD1, ENDOU, EPPK1, EPS8L1, EPS8L2, EPX, ESYT1, EVPL, F13A1, FABP5, FEN1, FERMT3, FLNA, FLOT1, FUBP1, GDPD3, GGH, GLRX, GPX4, GRN, H6PD, HCFC1, HCLS1, HEXB, HK2, HMGB3, HNRNPL, HOPX, HSPA2, HSPB8, IFI16, IFI35, IL18, IL36A, IMPA2, ISYNA1, ITGB1, ITIH1, ITIH2, IVL, KLK13, KPNA2, LASP1, LCP1, LGALS1, LIMA1, LSP1, LTA4H, LUZP1, MAP7D1, MAPK13, MAPK3, MCM2, MCM3, MCM4, MCM5, MCM7, ME1, MGLL, MSN, MTA2, MTPN, MUC21, MVD, MYOF, MZB1, NAGK, NAMPT, NAPA, NASP, NCCRP1, NDRG1, NNT, NPEPPS, NRBP1, NUCB1, NUCB2, NUP50, PACSIN2, PADI1, PAK2, PARP1, PDLIM2, PDLIM4, PDS5A, PHGDH, PITHD1, PKP1, PLCD1, PNN, POLDIP3, PPL, PPP1R9B, PPT1, PRG2, PRG3, PRPF19, PRPF8, PSMB9, PTK6, PTMA, PTPN6, PXN, PYGB, QSOX1, RAC2, RANBP9, RCC2, RNASE3, RNASET2, RNF213, RPA1, S100A14, S100A16, S100A4, S100A8, S100A9, SAE1, SAMHD1, SBSN, SEPHS1, SERPINB1, SERPINB4, SF3A2, SF3B1, SH3GLB2, SHMT1, SMARCA4, SMARCC2, SMARCE1, SMC1A, SNRPA, SPINK5, SPRR1A, SPRR3, SPTBN2, SRRT, SRSF9, STMN1, STOM, SULT2B1, SUPT16H, SVIL, SYNPO, TACC2, TAPBP, TCEA1, TCOF1, TGM1, TGM3, TMPRSS11E, TNC, TNFAIP6, TOLLIP, TOM1, TP53I3, TPM4, TRIM29, TTC22, TUFT1, UPP1, VASP, VIM, VSIG10L, XRN2, ZYX
Column: 44321_2025_194_MOESM4_ESM.xlsx-Dataset_EV2D-Dataset_EV2D_Comparison_between_DIA_and_DDA_Rochman_et_al_2023_-_Overlap

Genes (1389): A2ML1, ABHD10, ABI3, ABI3BP, ABLIM1, ABRACL, ACE, ACOT1, ACOT11, ACOT13, ACOT9, ACOX1, ACP2, ACP3, ACP5, ACSF2, ACSF3, ACSL4, ACSS3, ACTG2, ACTN1, ACTR1B, ACYP1, ADA, ADA2, ADAR, ADGRE5, ADH1B, ADH5, ADH7, ADISSP, ADNP, ADPGK, ADPRH, AEBP1, AFAP1L2, AGAP3, AGO1, AGO2, AGPAT1, AGRN, AHCYL1, AIDA, AIF1, AIF1L, AKAP12, AKR1B1, AKR1C2, AKT2, ALDH1B1, ALDH3A1, ALG9, ALOX12, ALOX5, ALOX5AP, ALPL, AMPD2, AMPD3, ANK2, ANKRD44, ANO6, ANP32E, ANPEP, ANXA1, ANXA10, ANXA3, ANXA5, ANXA6, ANXA8, ANXA9, AOC3, AP2B1, APBB1IP, APCS, APEX1, APIP, APOBEC3C, APOBEC3G, APOBR, APOL2, APOL3, ARAP1, ARFGAP1, ARFGAP3, ARFGEF1, ARHGAP18, ARHGAP25, ARHGAP27, ARHGAP4, ARHGAP45, ARHGDIB, ARHGEF1, ARHGEF10L, ARHGEF6, ARHGEF7, ARL6IP5, ARPC1B, ARRB1, ARRB2, ASAP1, ASB6, ATM, ATP13A4, ATP2A3, ATP6V1C1, AUH, AZU1, B2M, B3GALT6, B3GNT3, B3GNT8, B4GALT7, BABAM2, BACC1, BAG2, BASP1, BAZ1A, BAZ1B, BCAM, BGN, BICDL2, BID, BIN1, BIN2, BLNK, BLOC1S3, BLOC1S4, BMS1, BNIP2, BNIPL, BPI, BST1, BTN3A3, BUD31, BYSL, C11orf98, C1QA, C1QB, C1QC, C1S, C1orf116, C1orf35, C2, C2CD5, C3, C4BPA, C4BPB, C6orf132, C7, C8A, C8B, C9, CAB39L, CACNA2D1, CALD1, CALU, CAPN14, CASP1, CASP6, CASP7, CASP8, CASTOR1, CAV1, CAVIN1, CAVIN2, CAVIN3, CBL, CBX1, CBX3, CBX5, CCDC127, CCDC50, CCDC51, CCDC93, CCNDBP1, CCNK, CD14, CD151, CD163, CD177, CD207, CD248, CD2BP2, CD3E, CD40LG, CD44, CD48, CD58, CD63, CD68, CD74, CDC26, CDC42EP4, CDC5L, CDH13, CDH3, CDK1, CDK2, CEACAM5, CELF2, CEP170, CES2, CFB, CFH, CFI, CGGBP1, CGN, CHAMP1, CHCHD5, CHD2, CHERP, CHL1, CHTOP, CIMAP2, CKB, CLC, CLDND1, CLIC2, CLIC3, CLIC4, CLIP2, CLN5, CLPB, CLPTM1L, CLTA, CLU, CMA1, CMTM6, CMTR1, CNN1, CNPY3, CNPY4, COG2, COL11A2, COL12A1, COL14A1, COL15A1, COL18A1, COL1A1, COL1A2, COL21A1, COL2A1, COL3A1, COL4A1, COL4A2, COL5A1, COL5A2, COL6A1, COL6A2, COL6A3, COL8A1, COLGALT1, COMMD5, COPS7B, COQ5, COQ8A, CORO1A, CORO1C, CORO7, COTL1, CP, CPA3, CPB2, CPM, CPNE2, CPVL, CRABP2, CREB1, CRLF3, CRNN, CRP, CRTAP, CRYAB, CRYBG1, CRYBG2, CSPG4, CSRP1, CSRP2, CST6, CSTA, CSTB, CSTF1, CSTF2T, CTDSP1, CTPS2, CTR9, CTSA, CTSC, CTSD, CTSG, CTSH, CTSS, CTSZ, CUTC, CUX1, CWC22, CXCL17, CYBA, CYBB, CYBC1, CYBRD1, CYGB, CYLD, CYP20A1, CYP27A1, CYP4F22, CYP4X1, CYRIB, CYSRT1, CYSTM1, DAPK3, DCAF11, DCK, DCN, DCPS, DDB2, DDX41, DDX47, DDX54, DDX60, DEF6, DHX16, DHX30, DIAPH2, DIMT1, DMKN, DNAJA1, DNAJC1, DNAJC10, DNAJC9, DNASE2, DNMBP, DNMT1, DNPEP, DNTTIP1, DOCK10, DOCK11, DOCK2, DOCK8, DOK2, DOK3, DPF2, DPP4, DPT, DPY30, DPYSL2, DPYSL3, DSC2, DSG1, DTNA, DTX3L, DUOX2, DUSP14, DYSF, ECM1, EFEMP1, EFHD2, EFR3A, EHBP1, EHD1, EHD2, EIF2AK2, ELANE, ELF1, ELMO1, ELMO2, ELOA, EMG1, EMILIN1, EMILIN2, EML1, EML4, ENAH, ENDOU, ENG, ENO2, ENTPD1, EOGT, EP300, EPB41L2, EPHA1, EPM2AIP1, EPPK1, EPS8, EPS8L1, EPS8L2, EPSTI1, EPX, ERAP1, ERMP1, ERO1A, ETV6, EVL, EVPL, EXOSC1, EXOSC10, EXOSC2, EXOSC6, EXPH5, F13A1, F9, FAM107B, FAM3B, FAM3D, FAP, FASTKD2, FBLIM1, FBLN1, FBLN2, FBLN5, FBN1, FBP1, FCER1G, FCGR1A, FCGR3A, FCGRT, FERMT2, FERMT3, FGA, FGB, FGG, FGL2, FHIP1A, FHL1, FHL2, FHL3, FILIP1L, FIP1L1, FKBP11, FKBP5, FKBP9, FLNA, FLOT1, FLOT2, FMNL1, FMOD, FN1, FN3KRP, FNBP1, FNDC3A, FOXK1, FRYL, FSCN1, FTL, FTO, FTSJ3, FUBP1, FUT3, FUT6, FXN, FXR2, FYB1, GABPA, GALE, GALM, GALT, GAN, GAPDHS, GATAD2A, GBP1, GBP2, GBP4, GBP5, GBP6, GCA, GDPD3, GEMIN4, GEMIN5, GFER, GGT5, GHDC, GIMAP1, GIMAP4, GIMAP5, GIMAP8, GINS3, GIT1, GIT2, GLB1, GLIPR2, GLRX, GLS, GLUL, GMDS, GMFG, GMIP, GNAI2, GNAO1, GNB4, GNG10, GNG2, GNG7, GNL2, GNPDA1, GNPDA2, GNS, GOLIM4, GOLPH3, GPATCH8, GPKOW, GPNMB, GPT2, GPX2, GRAP2, GRB2, GRPEL2, GRWD1, GSTA4, GSTM1, GTF3C4, GUSB, GZMA, GZMK, H1-10, H1-3, H1-4, H2AC21, H2BC1, H2BC13, H4C1, HAT1, HCFC1, HCK, HCLS1, HDAC1, HEBP2, HEXA, HEXB, HFE, HIBADH, HIF1AN, HLA-A, HLA-B, HLA-C, HLA-DMB, HLA-DPA1, HLA-DPB1, HLA-DQB1, HLA-DRA, HLA-DRB3, HLA-F, HMGB2, HNRNPD, HOPX, HP, HP1BP3, HPCAL1, HPGD, HS1BP3, HSD17B11, HSP90B1, HSPA12B, HSPA13, HSPA14, HSPG2, HVCN1, ICAM1, ICAM3, IDO1, IFI16, IFI30, IFI35, IFI44, IFIH1, IFIT1, IFIT2, IFIT5, IFITM3, IGF2BP2, IGFBP2, IGK, IGLL1, IKBIP, IKBKG, IL16, IL18, IL1RN, IL36A, IL36RN, IL4I1, ILK, ILKAP, IMP3, IMPA2, INPP5D, INTS13, INTS5, IQGAP2, IRAG1, IRAK4, IREB2, IRF2BP2, IRF2BPL, ISG15, ISG20, ITGA1, ITGA2B, ITGA3, ITGA4, ITGA5, ITGA6, ITGA7, ITGAL, ITGAM, ITGAV, ITGAX, ITGB1, ITGB2, ITGB4, ITIH1, ITIH3, ITIH5, ITPRID2, IVL, JAGN1, JCHAIN, JMJD7, KANK2, KBTBD11, KCNAB2, KCTD12, KDM2A, KDM3B, KIF1B, KIF2A, KLC3, KLK10, KLK11, KLK12, KLK13, KLK7, KPNA2, KRR1, KRT13, KRT4, KRT73, KRT75, KRT77, KRT78, KRT80, KRTCAP2, KYNU, LAGE3, LAMA3, LAMA4, LAMA5, LAMB1, LAMB2, LAMB3, LAMC1, LAP3, LASP1, LBP, LCK, LCP1, LCP2, LDB3, LGALS1, LGALS8, LGALS9, LGMN, LIG1, LIMA1, LIMD1, LIMS1, LIPA, LMCD1, LMF2, LMNB1, LMO7, LMOD1, LPP, LPXN, LRATD2, LRCH3, LRP1, LRPAP1, LSM5, LSP1, LST1, LTBP1, LTBP2, LTBP4, LTC4S, LTF, LUC7L, LUM, LUZP1, LXN, LY6G6C, LYN, LYPD2, LYPD3, LYSMD2, LYZ, MAB21L4, MAL2, MAN1A1, MAN2B1, MAOB, MAP1LC3A, MAP1S, MAP2K6, MAP3K20, MAP3K5, MAP7D1, MAPRE2, MARCKSL1, MATN2, MAX, MBD1, MBNL1, MBOAT2, MCAM, MCM3, MCM4, MCMBP, MCRIP1, MDN1, ME1, ME2, MECP2, METTL13, METTL16, MFAP1, MFAP2, MFAP4, MFAP5, MFGE8, MFSD6, MGLL, MGMT, MICAL1, MINDY1, MIX23, MKI67, MLKL, MMAA, MMP14, MMP8, MMP9, MMRN1, MNDA, MOB3A, MOCS3, MORC3, MORF4L2, MPHOSPH8, MPO, MPP1, MRC2, MRE11, MRGBP, MRPL35, MRPL57, MRTFB, MSH2, MSH6, MSI2, MSMO1, MSN, MTA1, MTARC2, MTFR1L, MTHFR, MTPAP, MUC21, MUC4, MVK, MYADM, MYH10, MYH11, MYL4, MYL6, MYL6B, MYL9, MYLK, MYO1F, MYO1G, MYO5B, MYO9B, MYZAP, MZB1, NAAA, NASP, NAXD, NBEAL2, NBN, NCAPH, NCBP1, NCBP3, NCCRP1, NCEH1, NCF1, NCF2, NCF4, NCKAP1L, NCOR1, NDUFAB1, NDUFAF3, NDUFAF4, NDUFB6, NDUFS6, NEBL, NEDD4L, NEK7, NEXN, NFIB, NFIC, NFKB2, NFS1, NFU1, NFYB, NFYC, NHERF2, NIBAN2, NID1, NID2, NIFK, NIP7, NLRP2, NMI, NMNAT1, NNMT, NNT, NOL3, NOL7, NOP14, NOP9, NOSIP, NR2C2, NRF1, NRP1, NSA2, NTPCR, NUB1, NUCB1, NUCKS1, NUDCD1, NUDT16, NUP210, NUP214, NUP50, NXF1, NXN, OAS2, OCLN, OGFR, OGN, OLFML1, OLFML3, OPA3, ORM1, OSBPL2, OSGEP, OTUD7B, OTULINL, P4HA2, PACS2, PADI1, PADI2, PAF1, PAK1, PAK2, PALLD, PALM2AKAP2, PAPLN, PAPSS2, PARN, PARP1, PARP12, PARP14, PARVA, PARVB, PARVG, PAXX, PBRM1, PBXIP1, PCOLCE, PDE6D, PDIA4, PDIA5, PDK1, PDK3, PDLIM1, PDLIM2, PDLIM3, PDLIM7, PDP1, PDPR, PDS5B, PDZK1IP1, PECAM1, PEX3, PGD, PGLYRP1, PGM5, PHAX, PHF5A, PHIP, PHKG2, PHLDB1, PHPT1, PHRF1, PIH1D1, PIK3C3, PIK3CG, PIP4K2A, PKN1, PLBD2, PLCD1, PLCG1, PLCG2, PLD3, PLEK, PLEKHO2, PLOD1, PLOD3, PLPP3, PLS3, PLSCR1, PLVAP, PML, PMM1, PNKP, PNN, PNO1, PNPLA6, PODN, PODXL, POF1B, POFUT1, POGLUT1, POGLUT3, POLR1D, POLR2C, POLR2F, POLR2G, POLR2H, POLR2L, POP1, PPHLN1, PPIG, PPL, PPOX, PPP1R10, PPP1R12A, PPP1R12B, PPP1R18, PPP1R8, PPP1R9B, PPP2R1B, PPP3CA, PPP3R1, PPT1, PPWD1, PRAF2, PRAM1, PRELP, PREX1, PRG2, PRKACB, PRKAR2B, PRKCB, PRKG1, PROCR, PRPF31, PRPF38A, PRPF38B, PRPF4, PRRC2A, PRSS27, PRSS8, PRTN3, PSAP, PSIP1, PSMB10, PSMB5, PSMB6, PSMB8, PSMB9, PSME1, PSME2, PSTPIP2, PTGES, PTGIS, PTK2B, PTK6, PTK7, PTMS, PTPN2, PTPN6, PTPN9, PTPRC, PTPRCAP, PTPRE, PTPRJ, PTPRZ1, PXDN, PXN, QKI, QPCTL, QSOX1, RAB13, RAB22A, RAB23, RAB24, RAB27A, RAB32, RAB34, RAB4B, RAB8B, RABEP1, RAC2, RALGAPA2, RANBP9, RAPGEFL1, RASAL3, RASSF2, RAVER1, RB1, RBBP7, RBM15, RBM27, RBM34, RBM42, RBM5, RBM7, RBMS2, RCL1, RCN1, RCN3, RCSD1, RDH12, RDH14, RECK, RECQL, RETN, RFC3, RFTN1, RGS10, RHBDD1, RHCG, RIGI, RING1, RIOX1, RMND1, RNASE2, RNASE3, RNASEH2C, RNASET2, RND3, RNF213, RNF214, RNF40, ROCK2, ROGDI, RPA1, RPA3, RPRD1A, RPS19BP1, RPS6KA1, RPS6KA4, RPS6KB2, RRAS, RRM2, RRP15, RRP1B, RRP9, RRS1, RSRC2, RSU1, RTF2, RTN1, RUSF1, S100A14, S100A16, S100A4, SAA1, SAA4, SACK1D, SAE1, SAFB, SAFB2, SAMHD1, SAP30BP, SASH1, SBNO1, SBSN, SCAF4, SCAF8, SCAMP4, SCARB2, SCCPDH, SCEL, SCLY, SCPEP1, SCRN1, SDCBP, SDF2L1, SDF4, SDHC, SDHD, SDR16C5, SEC11C, SEC24D, SEC62, SELENBP1, SELENOF, SELENOM, SELENOT, SENP3, SEPHS1, SEPTIN1, SEPTIN11, SEPTIN5, SEPTIN6, SEPTIN9, SERPINA3, SERPINB13, SERPINB2, SERPINB3, SERPINB9, SERPINF1, SERPING1, SERPINH1, SFSWAP, SFXN2, SFXN3, SGCD, SH3BGRL, SH3BGRL2, SH3KBP1, SH3PXD2A, SH3PXD2B, SHMT1, SHROOM3, SIK3, SIL1, SIN3A, SIPA1, SIRPA, SKAP1, SLC12A2, SLC12A9, SLC16A1, SLC1A4, SLC25A22, SLC27A1, SLC27A3, SLC27A4, SLC2A3, SLC30A9, SLC35B2, SLC43A3, SLC4A2, SLFN5, SLMAP, SLURP2, SMAP2, SMARCA2, SMARCC2, SMARCE1, SMC1A, SMC3, SMCHD1, SMNDC1, SMS, SMTN, SNRPB2, SNTB1, SNTB2, SNU13, SNX15, SOAT1, SOD2, SOD3, SORBS1, SP100, SPAG7, SPARC, SPATA20, SPCS3, SPEN, SPG21, SPINK5, SPN, SPON1, SPPL2A, SPRR1A, SPRR3, SPTBN2, SRPK2, SRSF4, SRXN1, SSNA1, SSU72, STAB1, STAG1, STAG2, STAT1, STAT2, STEAP4, STING1, STK10, STK4, STOM, STRN3, STX5, STX6, STXBP1, SUB1, SULT2B1, SUMO1, SUPT5H, SURF6, SVIL, SYMPK, SYNPO, SYNPO2, SYVN1, TAGLN, TANK, TAP1, TAP2, TAPBP, TAPBPL, TBC1D1, TBC1D10C, TBCD, TBL3, TBXAS1, TCAF2, TCEA1, TCEAL4, TCF25, TCIRG1, TCOF1, TERF2, TES, TFRC, TGFB1I1, TGFBI, TGFBRAP1, TGM1, TGM2, TGM3, THAP11, THEMIS2, THOC6, THOC7, THSD4, THUMPD1, THY1, THYN1, TIA1, TIMM10B, TIMM9, TINAGL1, TJP3, TLN1, TM7SF2, TM9SF1, TMED1, TMEM123, TMEM160, TMEM192, TMEM40, TMEM41B, TMEM68, TMEM79, TMF1, TMPO, TMPRSS11B, TMPRSS11E, TMSB4X, TMUB1, TNC, TNFAIP2, TNS1, TNS2, TNS3, TOP2A, TOR1A, TOR1AIP1, TOR1B, TOR2A, TOR4A, TP53I3, TPM2, TPM4, TPP1, TPRG1, TPRG1L, TPRKB, TRAM1, TRIM21, TRIM22, TRIM4, TRIM47, TRMT1, TRMT112, TRPS1, TRPV2, TRRAP, TSFM, TSLIG3B, TTC22, TTC9, TTI1, TUBA1A, TUBB1, TUBGCP3, TUFT1, TXN, TXN2, TXNDC5, TXNIP, TXNRD1, TYMP, UBA2, UBA7, UBE2I, UBE2J1, UBE2L6, UBE2O, UBE2V2, UBL3, UBR2, UBR7, UGDH, UGT1A10, UGT1A7, ULK3, URB1, USP39, UTP14A, UTP18, UTP6, VAC14, VASP, VAV1, VCAN, VCL, VIM, VIPAS39, VPS13C, VPS26C, VPS35L, VRK1, VSIG10L, VSIR, VTN, VWA1, VWA5A, VWF, WARS1, WAS, WASHC3, WDFY1, WDFY4, WDR3, WDR37, WDR5, WDR75, WDR81, WFS1, WIPF1, WTAP, XAF1, XPO4, XRCC1, YLPM1, YME1L1, YY1, ZAP70, ZC2HC1A, ZC3H11A, ZC3H4, ZC3H7B, ZC3HC1, ZCCHC8, ZDHHC13, ZNF185, ZNF512, ZNF598, ZNF622, ZNRD2, ZYX
Column: 44321_2025_194_MOESM6_ESM.xlsx-Dataset_EV4A-Unnamed_2

Paper: PMC11903792
